Source: Rummagene, which extracts columns of genes from supplementary tables. Genes are given as human symbols even where the study used another organism, and not in the table's order.

Genes (13): ALK, CASP10, CASP9, CCNG1, CCNG2, CDKN1C, GADD45G, LMO2, MARK4, OS9, RRAGD, TRADD, ZYX
Column: 6605104x3.doc-0-shRNAi_clone_induced_genes_1
Caption: Click here for additional data file

Genes (15): CSTA, EIF1AY, EIF4E, FGF13, H2AB3, ID3, MAPK6, PDLIM1, PENK, PRC1, PRKD1, RAB33A, SH3BP2, STK10, TK1
Column: 6605104x3.doc-1-shRNAi_clone_repressed_genes_1
Caption: Click here for additional data file

Paper: PMC2694277
